Paper: PMC8306901
Source: Rummagene, which extracts columns of genes from supplementary tables. Genes are given as human symbols even where the study used another organism, and not in the table's order.

Column: jpm-11-00661.nxml--Staining
Caption: reported in at least two distinct studies, and their genetic alterations are presented in **Table 5**  Genes with possible pathogenic role in germinomas, reported in at least two distinct studiesKITKRASNRASHRASRRAS2MTORCBLNF1PTENBCORL1NFE2L3HNRNPA2B1
Genes (8): AFP, LGALS1, LIN28A, NANOG, PDPN, SALL4, TNFRSF8, UTF1
